Source: Rummagene, which extracts columns of genes from supplementary tables. Genes are given as human symbols even where the study used another organism, and not in the table's order.

Genes (10): C3, SPINK1, SPP1, FN1, WNT11, CST2, CD74, IGFBP3, SERPINA1, VEGFA
Column: 41467_2024_45960_MOESM4_ESM.xlsx-Tumor_DEGs-Tumor_DEGs_in_responders_versus_non_responders_BH-corrected_p-values_and_GLM_model_was_performed

Genes (17): CCL5, IDO1, TIGIT, CD274, HLA-DQA1, LAG3, CXCL9, PSMB10, CD8A, CMKLR1, CD27, CXCR6, HLA-E, PDCD1LG2, NKG7, CD276, STAT1
Column: 41467_2024_45960_MOESM7_ESM.xlsx-LASSO_coefs_TIS-Unnamed_0; 41467_2024_45960_MOESM7_ESM.xlsx-LASSO_coefs_TIS-Unnamed_2

Paper: PMC10879200
